Gene lists read by software from the paper's tables and supplementary files (Rummagene). Names were converted to human gene symbols, whatever the organism studied; row order is not kept.

Genes (14): APP, IRF1, HGF, TAF4, IL1B, IL6, TP53, TGFB1, TP73, EGF, STAT3, TNF, KRAS, AHR
Column: cancers-12-01147.nxml--Upstream_Regulator
Caption: 1.22 × 10−7–3.45 × 10−6, consistent with plasma sEV representation of cancer-associated network mediators (**Table A6**)  Ingenuity Upstream Regulator Analysis of sEV protein features with ROC AUC ≥ 0.7 classifier performance also identified in adenocarcinoma panel cell lines. Top-ranked statistically enriched gene, RNA and protein Upstream RegulatorsA. Lung adenocarcinoma (LUAD) plasma-derived sEVsAHRVegfEGFIL6IRF1STAT3TAF4TP73B. Pancreatic ductal adenocarcinoma (PDAC) plasma-derived sEVsTNFAPPINFGTGFB1IL1BKRASHGFTP53

Paper: PMC7281335
